Paper: PMC11616159 (part 2 of 8)
Source: Rummagene, which extracts columns of genes from supplementary tables. Genes are given as human symbols even where the study used another organism, and not in the table's order.

Column: 13073_2024_1392_MOESM1_ESM.xlsx-Table_S1-Unnamed_10
Genes (321): AAAS, ABCC8, ABCD1, ACAD9, ACADM, ACADS, ACADSB, ACADVL, ACAT1, ACSF3, ADCY3, ADK, AFF4, AGL, AIRE, AKT2, ALDOA, ALDOB, ALG3, ALG6, ALMS1, ALPL, AMH, AMHR2, ANOS1, AP2S1, APPL1, AR, ARL6, ARX, ATRX, AXL, B3GLCT, BBIP1, BBS1, BBS10, BBS12, BBS2, BBS4, BBS5, BBS7, BBS9, BCKDHA, BCKDHB, BDNF, BLK, CA5A, CACNA1C, CACNA1D, CASR, CBX2, CCDC141, CCNQ, CDC73, CDKN1B, CDKN1C, CEP164, CEP19, CEP290, CFAP418, CHD4, CHD7, CKAP2L, CLCN5, COG7, CPE, CPT1A, CPT2, CREBBP, CTNS, CUL4B, CYB5A, CYP11A1, CYP11B1, CYP17A1, CYP19A1, CYP24A1, CYP27B1, CYP2R1, CYP7B1, DBH, DBT, DDC, DGUOK, DHCR7, DHH, DLD, DMP1, DMRT1, DMXL2, DOLK, DUSP6, DYRK1B, EIF2AK3, ENO3, ENPP1, EP300, ESR2, ETFA, ETFB, ETFDH, FAH, FAM111A, FAM20C, FBN3, FBP1, FEZF1, FGF17, FGF23, FGF8, FGFR1, FLAD1, FLRT3, FOXP3, FRAS1, FREM2, FSHB, G6PC1, GAA, GALE, GALK1, GALT, GATA3, GATA4, GATA6, GBE1, GCK, GCM2, GH1, GHR, GLIS3, GLUD1, GNA11, GNAS, GNRH1, GNRHR, GPC3, GPR101, GYG1, GYS1, GYS2, H6PD, HADH, HADHA, HADHB, HESX1, HHAT, HK1, HMGCL, HMGCS2, HNF1A, HNF1B, HNF4A, HOXA13, HRAS, HS6ST1, HSD17B3, HSD3B2, HSD3B7, IER3IP1, IFT172, IFT27, IFT74, IGSF10, IL17RD, INS, INSR, KCNJ11, KDM6A, KIDINS220, KIF7, KISS1, KISS1R, KL, KLB, KLF11, KMT2D, KSR2, LAMP2, LDHA, LEP, LEPR, LHB, LHCGR, LHX3, LHX4, LMNA, LZTFL1, MAGEL2, MAMLD1, MAP3K1, MC3R, MC4R, MEGF8, MEN1, MKKS, MKS1, MLYCD, MNX1, MPI, MPV17, MRAP2, NADK2, NEUROD1, NEUROG3, NKX2-2, NLGN2, NNT, NPY, NR0B1, NR0B2, NR3C1, NR5A1, NSD1, NSMF, NTRK2, OCRL, OPLAH, OTX2, OXCT1, PAX4, PC, PCK1, PCK2, PCSK1, PDE4D, PDX1, PFKM, PGAM2, PGM1, PHEX, PHF6, PHGDH, PHKA1, PHKA2, PHKB, PHKG2, PLXNA1, PMM2, POLR3B, POMC, POR, PPARG, PRMT7, PROK2, PROKR2, PROP1, PSMC3IP, PTF1A, PTH, PTH1R, PYGL, PYGM, RAB23, RAI1, RBCK1, RELN, RET, RFX6, RNF216, RPS6KA3, RSPO1, SCLT1, SDCCAG8, SEMA3A, SERAC1, SETD2, SH2B1, SIM1, SLC16A1, SLC19A2, SLC22A5, SLC25A20, SLC25A32, SLC2A2, SLC34A1, SLC34A3, SLC37A4, SLC52A1, SLC52A2, SLC52A3, SOX10, SOX2, SOX3, SOX9, SPECC1L, SPRY4, SRA1, SRD5A2, SRY, STAR, STX16, TAC3, TACR3, TAFAZZIN, TBCE, TBX1, TBX19, TNK2, TOE1, TRAPPC3, TRAPPC9, TRIM32, TRMT10A, TSPYL1, TTC8, TWIST2, UBR1, UCP2, UCP3, VDR, VPS13B, WDPCP, WDR11, WFS1, WNT4, WNT9B, WT1, WWOX, ZFP57, ZFPM2

Column: 13073_2024_1392_MOESM1_ESM.xlsx-Table_S1-Unnamed_11
Genes (317): AAAS, ABCC8, ABCD1, ACAD9, ACADM, ACADS, ACADSB, ACADVL, ACAT1, ACSF3, ADCY3, ADK, AFF4, AGL, AIRE, AKT2, ALDOA, ALDOB, ALG3, ALG6, ALMS1, ALPL, AMH, AMHR2, ANOS1, AP2S1, APPL1, AR, ARL6, ARX, ATRX, AXL, B3GLCT, BBIP1, BBS1, BBS10, BBS12, BBS2, BBS4, BBS5, BBS7, BBS9, BCKDHA, BCKDHB, BDNF, BLK, CA5A, CACNA1C, CACNA1D, CASR, CBX2, CCDC141, CDC73, CDKN1B, CDKN1C, CEP164, CEP19, CEP290, CFAP418, CHD4, CHD7, CKAP2L, CLCN5, COG7, CPE, CPT1A, CPT2, CREBBP, CTNS, CUL4B, CYB5A, CYP11A1, CYP11B1, CYP17A1, CYP19A1, CYP24A1, CYP27B1, CYP2R1, CYP7B1, DBH, DBT, DDC, DGUOK, DHCR7, DHH, DLD, DMP1, DMRT1, DMXL2, DOLK, DUSP6, DYRK1B, EIF2AK3, ENO3, ENPP1, EP300, ESR2, ETFA, ETFB, ETFDH, FAH, FAM111A, FAM20C, FBN3, FBP1, FEZF1, FGF17, FGF23, FGF8, FGFR1, FLAD1, FLRT3, FOXP3, FRAS1, FREM2, FSHB, G6PC1, GAA, GALE, GALK1, GALT, GATA3, GATA4, GATA6, GBE1, GCK, GCM2, GH1, GHR, GLIS3, GLUD1, GNA11, GNAS, GNRH1, GNRHR, GPC3, GPR101, GYG1, GYS1, GYS2, H6PD, HADH, HADHA, HADHB, HESX1, HHAT, HK1, HMGCL, HMGCS2, HNF1A, HNF4A, HOXA13, HRAS, HS6ST1, HSD17B3, HSD3B2, HSD3B7, IER3IP1, IFT172, IFT27, IFT74, IGSF10, IL17RD, INS, INSR, KCNJ11, KDM6A, KIDINS220, KIF7, KISS1, KISS1R, KL, KLB, KLF11, KMT2D, KSR2, LAMP2, LDHA, LEP, LEPR, LHB, LHCGR, LHX3, LHX4, LMNA, LZTFL1, MAGEL2, MAMLD1, MAP3K1, MC3R, MC4R, MEGF8, MEN1, MKKS, MKS1, MLYCD, MNX1, MPI, MPV17, MRAP2, NADK2, NEUROD1, NEUROG3, NKX2-2, NLGN2, NNT, NPY, NR0B1, NR0B2, NR3C1, NR5A1, NSD1, NSMF, NTRK2, OCRL, OPLAH, OTX2, OXCT1, PAX4, PC, PCK1, PCK2, PCSK1, PDE4D, PDX1, PFKM, PGAM2, PGM1, PHEX, PHF6, PHGDH, PHKA1, PHKA2, PHKB, PHKG2, PLXNA1, PMM2, POLR3B, POMC, POR, PPARG, PRMT7, PROK2, PROKR2, PROP1, PSMC3IP, PTF1A, PTH, PTH1R, PYGL, PYGM, RAB23, RAI1, RBCK1, RELN, RET, RFX6, RNF216, RPS6KA3, RSPO1, SCLT1, SDCCAG8, SEMA3A, SERAC1, SETD2, SH2B1, SIM1, SLC16A1, SLC19A2, SLC22A5, SLC25A20, SLC25A32, SLC2A2, SLC34A1, SLC34A3, SLC37A4, SLC52A1, SLC52A2, SLC52A3, SOX10, SOX2, SOX3, SOX9, SPECC1L, SPRY4, SRA1, SRY, STAR, STX16, TAC3, TACR3, TAFAZZIN, TBX1, TBX19, TNK2, TOE1, TRAPPC3, TRAPPC9, TRIM32, TRMT10A, TSPYL1, TTC8, TWIST2, UBR1, UCP2, UCP3, VDR, VPS13B, WDPCP, WDR11, WFS1, WNT4, WNT9B, WT1, WWOX, ZFP57, ZFPM2

Column: 13073_2024_1392_MOESM1_ESM.xlsx-Table_S1-Unnamed_12
Genes (238): ABCB7, ABCG5, ABCG8, ACD, ACTN1, ADA, ADA2, ADAMTS13, AK1, AK2, ALAS2, ALDOA, ANK1, ANKRD26, ANO6, AP3B1, ARPC1B, ATP4A, ATP7B, ATR, BLOC1S3, BLOC1S6, BPGM, BRCA1, BRCA2, BRIP1, C3, CD19, CD40, CD40LG, CD46, CD55, CD59, CD81, CDAN1, CDC42, CDIN1, CEBPE, CFB, CFH, CFI, CLPB, COL4A1, CP, CSF3R, CTC1, CXCR4, CYB5R3, CYCS, DDX41, DGKE, DIAPH1, DKC1, DNAJC21, DTNBP1, EFL1, EGLN1, ELANE, EPAS1, EPB41, EPB42, EPOR, ERCC4, ERCC6L2, ETV6, F2, F5, F9, FANCA, FANCB, FANCC, FANCD2, FANCE, FANCF, FANCG, FANCI, FANCL, FANCM, FECH, FERMT3, FGB, FGG, FLI1, FTH1, FTL, G6PC1, G6PC3, G6PD, GATA1, GATA2, GCLC, GFI1, GLRX5, GP1BA, GP6, GP9, GPI, GSR, GSS, GYPC, HAMP, HAX1, HFE, HJV, HK1, HMOX1, HPS1, HPS3, HPS4, HPS5, HPS6, HTRA2, HYOU1, INF2, ITGA2B, ITGB3, JAGN1, JAK2, KCNN4, KDM1A, KIF23, KIT, KLF1, LAMTOR2, LARS2, LIG4, LPIN2, LYST, MAD2L2, MBD4, MECOM, MMACHC, MPL, MYH9, MYSM1, NAF1, NDUFB11, NHP2, NOP10, NT5C3A, P2RY12, PALB2, PARN, PFKM, PGK1, PIEZO1, PKLR, PLA2G4A, PLG, POT1, PROC, PROS1, PUS1, RAB27A, RAD51, RAD51C, RASGRP2, RBM8A, RECQL4, RFWD3, RHAG, RPL11, RPL15, RPL18, RPL19, RPL23, RPL26, RPL27, RPL31, RPL35, RPL35A, RPL5, RPL9, RPS10, RPS15A, RPS19, RPS24, RPS26, RPS27, RPS28, RPS29, RPS7, RTEL1, RUNX1, SAMD9, SAMD9L, SBF2, SEC23B, SERPINC1, SLC11A2, SLC19A2, SLC25A38, SLC2A1, SLC37A4, SLC40A1, SLC46A1, SLC4A1, SLX4, SMARCD2, SPTA1, SPTB, SRP54, SRP72, STEAP3, STIM1, STK4, STN1, TAFAZZIN, TBXA2R, TCN2, TERT, TF, TFR2, TFRC, THBD, THPO, TIMM50, TINF2, TMPRSS6, TNFSF12, TP53, TPI1, TRNT1, TSR2, TUBB1, UBE2T, USB1, VHL, VIPAS39, VPS13B, VPS33B, VPS45, WAS, WIPF1, WRAP53, XRCC2, YARS2, ZCCHC8

Column: 13073_2024_1392_MOESM1_ESM.xlsx-Table_S1-Unnamed_13
Genes (237): ABCB7, ABCG5, ABCG8, ACD, ACTN1, ADA, ADA2, ADAMTS13, AK1, AK2, ALAS2, ALDOA, ANK1, ANKRD26, ANO6, AP3B1, ARPC1B, ATP4A, ATP7B, ATR, BLOC1S3, BLOC1S6, BPGM, BRCA1, BRCA2, BRIP1, C3, CD19, CD40, CD40LG, CD46, CD55, CD59, CD81, CDAN1, CDC42, CDIN1, CEBPE, CFB, CFH, CFI, CLPB, COL4A1, CP, CSF3R, CTC1, CXCR4, CYB5R3, CYCS, DDX41, DGKE, DIAPH1, DKC1, DNAJC21, DTNBP1, EFL1, EGLN1, ELANE, EPAS1, EPB41, EPB42, EPOR, ERCC4, ERCC6L2, ETV6, F2, F5, F9, FANCA, FANCB, FANCC, FANCD2, FANCE, FANCF, FANCG, FANCI, FANCL, FANCM, FECH, FERMT3, FGB, FGG, FLI1, FTH1, FTL, G6PC1, G6PC3, G6PD, GATA1, GATA2, GCLC, GFI1, GLRX5, GP1BA, GP6, GP9, GPI, GSR, GSS, GYPC, HAMP, HAX1, HFE, HJV, HK1, HMOX1, HPS1, HPS3, HPS4, HPS5, HPS6, HTRA2, HYOU1, INF2, ITGA2B, ITGB3, JAGN1, JAK2, KCNN4, KDM1A, KIF23, KIT, KLF1, LAMTOR2, LARS2, LIG4, LPIN2, LYST, MAD2L2, MBD4, MECOM, MMACHC, MPL, MYH9, MYSM1, NAF1, NDUFB11, NHP2, NOP10, NT5C3A, P2RY12, PALB2, PARN, PFKM, PGK1, PIEZO1, PKLR, PLA2G4A, PLG, POT1, PROC, PROS1, PUS1, RAB27A, RAD51, RAD51C, RASGRP2, RECQL4, RFWD3, RHAG, RPL11, RPL15, RPL18, RPL19, RPL23, RPL26, RPL27, RPL31, RPL35, RPL35A, RPL5, RPL9, RPS10, RPS15A, RPS19, RPS24, RPS26, RPS27, RPS28, RPS29, RPS7, RTEL1, RUNX1, SAMD9, SAMD9L, SBF2, SEC23B, SERPINC1, SLC11A2, SLC19A2, SLC25A38, SLC2A1, SLC37A4, SLC40A1, SLC46A1, SLC4A1, SLX4, SMARCD2, SPTA1, SPTB, SRP54, SRP72, STEAP3, STIM1, STK4, STN1, TAFAZZIN, TBXA2R, TCN2, TERT, TF, TFR2, TFRC, THBD, THPO, TIMM50, TINF2, TMPRSS6, TNFSF12, TP53, TPI1, TRNT1, TSR2, TUBB1, UBE2T, USB1, VHL, VIPAS39, VPS13B, VPS33B, VPS45, WAS, WIPF1, WRAP53, XRCC2, YARS2, ZCCHC8

Column: 13073_2024_1392_MOESM1_ESM.xlsx-Table_S1-Unnamed_14
Genes (572): ABCB7, ABCG5, ABCG8, ACAN, ACD, ACP5, ACTB, ACTN1, ADA, ADA2, ADAM17, ADAMTS13, ADAR, ADGRE2, AICDA, AIRE, AK2, AK7, ALAS2, ALG6, ALPK1, ANGPT1, ANKRD26, ANKZF1, ANO6, AP3B1, AP3D1, ARHGEF1, ARPC1B, ASAH1, ATM, ATP6AP1, ATR, B2M, BACH2, BCL10, BCL11B, BLM, BLNK, BLOC1S3, BLOC1S6, BRCA1, BRCA2, BRIP1, BTK, C1QA, C1QB, C1QC, C1S, C2, C3, C5, C6, C7, C8A, C8B, C9, CARD11, CARD14, CARD8, CARD9, CARMIL2, CASP10, CASP8, CBL, CCBE1, CCDC39, CCDC40, CCNO, CD19, CD247, CD27, CD3D, CD3E, CD3G, CD40, CD40LG, CD46, CD55, CD59, CD79A, CD79B, CD81, CD8A, CDAN1, CDC42, CDCA7, CDIN1, CEBPE, CEP164, CFAP298, CFAP300, CFB, CFD, CFH, CFI, CFP, CFTR, CHD7, CHEK2, CIB1, CIITA, CLCN7, CLPB, COL7A1, COPA, CORO1A, CR2, CSF2RA, CSF2RB, CSF3R, CTC1, CTLA4, CTPS1, CTSC, CXCR2, CXCR4, CYBA, CYBB, CYBC1, CYCS, CYP27A1, DBR1, DCLRE1C, DDX41, DEF6, DGAT1, DGKE, DIAPH1, DKC1, DNAAF1, DNAAF11, DNAAF19, DNAAF2, DNAAF3, DNAAF4, DNAAF5, DNAAF6, DNAH1, DNAH11, DNAH5, DNAH8, DNAH9, DNAI1, DNAI2, DNAJB13, DNAJC21, DNAL1, DNASE1L3, DNASE2, DNMT3B, DOCK2, DOCK8, DRC1, DRC2, DRC4, DSG1, DTNBP1, DUOX2, EFL1, EIF2AK3, ELANE, EPCAM, EPG5, ERBIN, ERCC2, ERCC3, ERCC4, ERCC6L2, ETV6, EXTL3, F12, FADD, FANCA, FANCB, FANCC, FANCD2, FANCE, FANCF, FANCG, FANCI, FANCL, FANCM, FAS, FASLG, FAT4, FCHO1, FERMT1, FERMT3, FLI1, FNIP1, FOXI3, FOXN1, FOXP3, FPR1, G6PC1, G6PC3, G6PD, GATA1, GATA2, GFI1, GINS1, GLRX5, GP1BA, GP6, GP9, GTF2E2, GTF2H5, GUCY2C, HAX1, HELLS, HMOX1, HPS1, HPS3, HPS4, HPS5, HPS6, HTRA2, HYOU1, ICOS, ICOSLG, IFIH1, IFNAR1, IFNAR2, IFNGR1, IFNGR2, IGLL1, IKBKB, IKZF1, IL10, IL10RA, IL10RB, IL12B, IL12RB1, IL12RB2, IL17F, IL17RA, IL17RC, IL18BP, IL1RN, IL21, IL21R, IL23R, IL2RA, IL2RB, IL2RG, IL36RN, IL6R, IL6ST, IL7R, IRAK4, IRF2BP2, IRF4, IRF7, IRF8, IRF9, ISG15, ITCH, ITGA2B, ITGAM, ITGB2, ITGB3, ITK, JAGN1, JAK1, JAK2, JAK3, KAT6A, KDM1A, KDM6A, KIF23, KIT, KLF1, KLHDC8B, KMT2A, KMT2D, LAMTOR2, LARS2, LAT, LCK, LCT, LIG1, LIG4, LIPA, LPIN2, LRBA, LRRC56, LRRC8A, LYN, LYST, MAD2L2, MAGT1, MALT1, MAP3K14, MBD4, MCIDAS, MCM4, MECOM, MEFV, MLH1, MOGS, MPL, MPLKIP, MRTFA, MS4A1, MSH2, MSH6, MSN, MTHFD1, MVK, MYD88, MYH9, MYO5B, MYSM1, NAF1, NBAS, NBN, NCF2, NCF4, NCKAP1L, NCSTN, NDUFB11, NEUROG3, NF1, NFAT5, NFE2L2, NFKB1, NFKB2, NFKBIA, NHEJ1, NHP2, NLRC4, NLRP1, NLRP12, NLRP3, NME8, NOD2, NOP10, NOTCH2, NPAT, NSMCE3, OAS1, ODAD1, ODAD2, ODAD3, OFD1, ORAI1, OSTM1, OTULIN, P2RY12, PALB2, PARN, PAX1, PEPD, PGM3, PIK3CD, PIK3R1, PLA2G4A, PLCG2, PLG, PLVAP, PMM2, PMS2, PNLIP, PNP, POLA1, POLD1, POLD2, POLE, POLE2, POLR3A, POLR3F, POMP, POT1, PRF1, PRKCD, PRKDC, PSENEN, PSMA3, PSMB4, PSMB8, PSMG2, PSTPIP1, PTEN, PTPRC, PUS1, RAB27A, RAC2, RAD51, RAD51C, RAG1, RAG2, RANBP2, RASGRP1, RASGRP2, RBCK1, RBM8A, RECQL4, REL, RELA, RELB, RFWD3, RFX5, RFXANK, RFXAP, RHOH, RIGI, RIPK1, RNASEH2A, RNASEH2B, RNASEH2C, RNF113A, RNF168, RNF31, RORC, RPGR, RPL11, RPL15, RPL18, RPL19, RPL23, RPL26, RPL27, RPL31, RPL35, RPL35A, RPL5, RPL9, RPS10, RPS15A, RPS19, RPS24, RPS26, RPS27, RPS28, RPS29, RPS7, RPSA, RSPH1, RSPH3, RSPH4A, RSPH9, RTEL1, RUNX1, SAMD9, SAMD9L, SAMHD1, SAR1B, SBF2, SCO2, SEC23B, SEC61A1, SEMA3E, SERPING1, SGPL1, SH2D1A, SH3BP2, SH3KBP1, SI, SIAE, SKIC2, SKIC3, SLC10A2, SLC19A2, SLC25A38, SLC26A3, SLC29A3, SLC35C1, SLC37A4, SLC39A7, SLC46A1, SLC51B, SLC5A1, SLC7A7, SLC9A3, SLX4, SMARCAL1, SMARCD2, SNX10, SP110, SPAG1, SPINK5, SPINT2, SPPL2A, SRP54, SRP72, STAT1, STAT2, STAT3, STAT4, STAT5B, STIM1, STING1, STK4, STN1, STX11, STX3, STXBP2, TAFAZZIN, TAOK2, TAP1, TAP2, TAPBP, TBX1, TBXA2R, TCF3, TCIRG1, TCN2, TERF2IP, TERT, TET2, TFRC, TGFB1, TGFBR1, TGFBR2, THBD, THPO, TICAM1, TIMM50, TINF2, TLR3, TLR7, TMC6, TMC8, TMPRSS15, TNFAIP3, TNFRSF11A, TNFRSF13B, TNFRSF13C, TNFRSF1A, TNFRSF4, TNFRSF6B, TNFRSF9, TNFSF11, TNFSF12, TONSL, TOP2B, TP53, TP63, TPP2, TRAF3, TRAF3IP2, TREX1, TRNT1, TSR2, TTC7A, TUBB1, TYK2, UBE2T, UNC13D, UNC45A, UNC93B1, UNG, USB1, VAV1, VIPAS39, VPS13B, VPS33B, VPS45, WAS, WDR1, WIPF1, WNT2B, WRAP53, XIAP, XRCC2, YARS2, ZAP70, ZBTB24, ZCCHC8, ZMYND10, ZNF341

Column: 13073_2024_1392_MOESM1_ESM.xlsx-Table_S1-Unnamed_15
Genes (568): ABCB7, ABCG5, ABCG8, ACAN, ACD, ACP5, ACTB, ACTN1, ADA, ADA2, ADAM17, ADAMTS13, ADAR, ADGRE2, AICDA, AIRE, AK2, AK7, ALAS2, ALG6, ALPK1, ANGPT1, ANKRD26, ANKZF1, ANO6, AP3B1, AP3D1, ARHGEF1, ARPC1B, ASAH1, ATM, ATP6AP1, ATR, B2M, BACH2, BCL10, BCL11B, BLM, BLNK, BLOC1S3, BLOC1S6, BRCA1, BRCA2, BRIP1, BTK, C1QA, C1QB, C1QC, C1S, C2, C3, C5, C6, C7, C8A, C8B, C9, CARD11, CARD14, CARD8, CARD9, CARMIL2, CASP10, CASP8, CBL, CCBE1, CCDC40, CCNO, CD19, CD247, CD27, CD3D, CD3E, CD3G, CD40, CD40LG, CD46, CD55, CD59, CD79A, CD79B, CD81, CD8A, CDAN1, CDC42, CDCA7, CDIN1, CEBPE, CEP164, CFAP298, CFAP300, CFB, CFD, CFH, CFI, CFP, CFTR, CHD7, CHEK2, CIB1, CIITA, CLCN7, CLPB, COL7A1, COPA, CORO1A, CR2, CSF2RA, CSF2RB, CSF3R, CTC1, CTLA4, CTPS1, CTSC, CXCR2, CXCR4, CYBA, CYBB, CYBC1, CYCS, CYP27A1, DBR1, DCLRE1C, DDX41, DEF6, DGAT1, DGKE, DIAPH1, DKC1, DNAAF1, DNAAF11, DNAAF19, DNAAF2, DNAAF3, DNAAF4, DNAAF5, DNAAF6, DNAH1, DNAH11, DNAH5, DNAH8, DNAH9, DNAI1, DNAI2, DNAJB13, DNAJC21, DNAL1, DNASE1L3, DNASE2, DNMT3B, DOCK2, DOCK8, DRC1, DRC2, DRC4, DSG1, DTNBP1, DUOX2, EFL1, EIF2AK3, ELANE, EPCAM, EPG5, ERBIN, ERCC2, ERCC3, ERCC4, ERCC6L2, ETV6, EXTL3, F12, FADD, FANCA, FANCB, FANCC, FANCD2, FANCE, FANCF, FANCG, FANCI, FANCL, FANCM, FAS, FASLG, FAT4, FCHO1, FERMT1, FERMT3, FLI1, FNIP1, FOXI3, FOXN1, FOXP3, FPR1, G6PC1, G6PC3, G6PD, GATA1, GATA2, GFI1, GINS1, GLRX5, GP1BA, GP6, GP9, GTF2E2, GTF2H5, GUCY2C, HAX1, HELLS, HMOX1, HPS1, HPS3, HPS4, HPS5, HPS6, HTRA2, HYOU1, ICOS, ICOSLG, IFIH1, IFNAR1, IFNAR2, IFNGR1, IFNGR2, IGLL1, IKBKB, IKZF1, IL10, IL10RA, IL10RB, IL12B, IL12RB1, IL12RB2, IL17F, IL17RA, IL17RC, IL18BP, IL1RN, IL21, IL21R, IL23R, IL2RA, IL2RB, IL2RG, IL36RN, IL6R, IL6ST, IL7R, IRAK4, IRF2BP2, IRF4, IRF7, IRF8, IRF9, ISG15, ITCH, ITGA2B, ITGAM, ITGB2, ITGB3, ITK, JAGN1, JAK1, JAK2, JAK3, KAT6A, KDM1A, KDM6A, KIF23, KIT, KLF1, KLHDC8B, KMT2A, KMT2D, LAMTOR2, LARS2, LAT, LCK, LCT, LIG1, LIG4, LIPA, LPIN2, LRBA, LRRC56, LRRC8A, LYN, LYST, MAD2L2, MAGT1, MALT1, MAP3K14, MBD4, MCIDAS, MCM4, MECOM, MEFV, MLH1, MOGS, MPL, MPLKIP, MRTFA, MS4A1, MSH2, MSH6, MSN, MTHFD1, MVK, MYD88, MYH9, MYO5B, MYSM1, NAF1, NBAS, NBN, NCF2, NCF4, NCKAP1L, NCSTN, NDUFB11, NEUROG3, NF1, NFAT5, NFE2L2, NFKB1, NFKB2, NFKBIA, NHEJ1, NHP2, NLRC4, NLRP1, NLRP12, NLRP3, NME8, NOD2, NOP10, NOTCH2, NPAT, NSMCE3, OAS1, ODAD1, ODAD2, ODAD3, OFD1, OSTM1, OTULIN, P2RY12, PALB2, PARN, PAX1, PEPD, PGM3, PIK3CD, PIK3R1, PLA2G4A, PLCG2, PLG, PLVAP, PMM2, PMS2, PNLIP, PNP, POLA1, POLD1, POLD2, POLE, POLE2, POLR3A, POLR3F, POMP, POT1, PRF1, PRKCD, PRKDC, PSENEN, PSMA3, PSMB4, PSMB8, PSMG2, PSTPIP1, PTEN, PTPRC, PUS1, RAB27A, RAC2, RAD51, RAD51C, RAG1, RAG2, RANBP2, RASGRP1, RASGRP2, RBCK1, RECQL4, REL, RELA, RELB, RFWD3, RFX5, RFXANK, RFXAP, RHOH, RIGI, RIPK1, RNASEH2A, RNASEH2B, RNASEH2C, RNF113A, RNF168, RNF31, RORC, RPGR, RPL11, RPL15, RPL18, RPL19, RPL23, RPL26, RPL27, RPL31, RPL35, RPL35A, RPL5, RPL9, RPS10, RPS15A, RPS19, RPS24, RPS26, RPS27, RPS28, RPS29, RPS7, RPSA, RSPH1, RSPH3, RSPH4A, RSPH9, RTEL1, RUNX1, SAMD9, SAMD9L, SAMHD1, SAR1B, SBF2, SEC23B, SEC61A1, SEMA3E, SERPING1, SGPL1, SH2D1A, SH3BP2, SH3KBP1, SI, SIAE, SKIC2, SKIC3, SLC10A2, SLC19A2, SLC25A38, SLC26A3, SLC29A3, SLC35C1, SLC37A4, SLC39A7, SLC46A1, SLC51B, SLC5A1, SLC7A7, SLC9A3, SLX4, SMARCAL1, SMARCD2, SNX10, SP110, SPAG1, SPINK5, SPINT2, SPPL2A, SRP54, SRP72, STAT1, STAT2, STAT3, STAT4, STAT5B, STIM1, STING1, STK4, STN1, STX11, STX3, STXBP2, TAFAZZIN, TAOK2, TAP1, TAP2, TAPBP, TBX1, TBXA2R, TCF3, TCIRG1, TCN2, TERF2IP, TERT, TET2, TFRC, TGFB1, TGFBR1, TGFBR2, THBD, THPO, TICAM1, TIMM50, TINF2, TLR3, TLR7, TMC6, TMC8, TMPRSS15, TNFAIP3, TNFRSF11A, TNFRSF13B, TNFRSF13C, TNFRSF1A, TNFRSF4, TNFRSF6B, TNFRSF9, TNFSF11, TNFSF12, TONSL, TOP2B, TP53, TP63, TPP2, TRAF3, TRAF3IP2, TREX1, TRNT1, TSR2, TTC7A, TUBB1, TYK2, UBE2T, UNC13D, UNC45A, UNC93B1, UNG, USB1, VAV1, VIPAS39, VPS13B, VPS33B, VPS45, WAS, WDR1, WIPF1, WNT2B, WRAP53, XIAP, XRCC2, YARS2, ZAP70, ZBTB24, ZCCHC8, ZMYND10, ZNF341

Column: 13073_2024_1392_MOESM1_ESM.xlsx-Table_S1-Unnamed_16
Genes (1754): A4GALT, AAAS, AARS1, AARS2, AASS, ABAT, ABCA1, ABCB11, ABCB4, ABCB7, ABCC2, ABCC8, ABCD1, ABCD3, ABCD4, ABCG5, ABCG8, ABHD5, ACACA, ACAD8, ACAD9, ACADM, ACADS, ACADSB, ACADVL, ACAN, ACAT1, ACBD5, ACER3, ACO2, ACOX1, ACOX2, ACP5, ACSF3, ACTA2, ACTB, ACVR1, ACY1, ADA, ADAMTS10, ADAMTS17, ADAR, ADCY3, ADCY5, ADD3, ADGRG1, ADK, ADNP, ADSL, AFF4, AFG2A, AFG3L2, AGA, AGAP1, AGK, AGL, AGPS, AGXT, AHCY, AHDC1, AHI1, AIFM1, AIMP1, AIMP2, AK2, AKR1C4, AKR1D1, AKT2, AKT3, ALAD, ALAS2, ALDH18A1, ALDH3A2, ALDH4A1, ALDH5A1, ALDH6A1, ALDH7A1, ALDOA, ALDOB, ALG1, ALG11, ALG12, ALG13, ALG14, ALG2, ALG3, ALG6, ALG8, ALG9, ALMS1, ALPL, ALS2, AMACR, AMER1, AMN, AMPD1, AMPD2, AMT, ANK3, ANKH, ANKRD11, ANKS6, ANO3, ANO5, AP1S1, AP1S2, AP3B2, AP4B1, AP4E1, AP4M1, AP4S1, AP5Z1, APC2, APP, APPL1, APRT, APTX, ARCN1, ARFGEF2, ARG1, ARHGAP31, ARHGEF9, ARID1A, ARID1B, ARL13B, ARL6, ARL6IP1, ARNT2, ARSA, ARSB, ARSL, ARX, ASAH1, ASCC1, ASL, ASNS, ASPA, ASPM, ASS1, ASXL1, ASXL2, ATAD1, ATIC, ATL1, ATM, ATP13A2, ATP1A3, ATP2A2, ATP5F1A, ATP5F1D, ATP5F1E, ATP6AP1, ATP6AP2, ATP6V0A2, ATP6V1A, ATP6V1E1, ATP7A, ATP7B, ATP8A2, ATP8B1, ATPAF2, ATR, ATRIP, ATRN, ATRX, AUH, AUTS2, B3GALNT2, B3GALT6, B3GAT3, B3GLCT, B4GALNT1, B4GALT1, B4GALT7, B4GAT1, B9D1, B9D2, BAAT, BAG3, BBIP1, BBS1, BBS10, BBS12, BBS2, BBS4, BBS5, BBS7, BBS9, BCAP31, BCAT2, BCKDHA, BCKDHB, BCKDK, BCL11B, BCS1L, BDNF, BGN, BHLHA9, BICD2, BLK, BLVRA, BMP1, BMP2, BMP4, BMPER, BMPR1B, BOLA3, BPNT2, BPTF, BRAT1, BSCL2, BSND, BTD, BTRC, C1GALT1C1, C1QBP, C2CD3, CA2, CA5A, CACNA1A, CACNA1C, CACNA1D, CACNA1E, CACNA1G, CAD, CAMTA1, CANT1, CAPN1, CARS2, CASK, CASR, CBLIF, CBS, CC2D2A, CCDC8, CCDC88A, CCDC88C, CCN6, CCNQ, CCT5, CD320, CD96, CDAN1, CDC42, CDC45, CDC6, CDH3, CDK5RAP2, CDKL5, CDKN1C, CDT1, CEP104, CEP120, CEP135, CEP152, CEP164, CEP19, CEP290, CEP41, CEP63, CEP89, CEP97, CFAP410, CFAP418, CFTR, CHAT, CHCHD10, CHCHD2, CHD8, CHIT1, CHMP1A, CHMP2B, CHRNA1, CHST14, CHST3, CHST6, CHSY1, CHUK, CILK1, CIZ1, CKAP2L, CLCN2, CLCN4, CLCN5, CLCN7, CLCNKB, CLDN1, CLDN16, CLDN19, CLN3, CLN5, CLN6, CLN8, CLP1, CLPB, CLPP, CLPX, CLTC, CNNM2, CNOT1, CNTNAP1, CNTNAP2, COA3, COA5, COA6, COA7, COA8, COASY, COG1, COG2, COG4, COG5, COG6, COG7, COG8, COL10A1, COL11A1, COL11A2, COL18A1, COL1A1, COL1A2, COL27A1, COL2A1, COL3A1, COL4A1, COL4A2, COL6A3, COL9A1, COL9A2, COL9A3, COLEC11, COLGALT1, COMP, COPA, COPB2, COQ2, COQ4, COQ6, COQ7, COQ8A, COQ8B, COQ9, COX10, COX14, COX15, COX20, COX4I2, COX6A1, COX6B1, COX7B, COX8A, COXFA4, CP, CPAP, CPE, CPLANE1, CPLX1, CPOX, CPS1, CPT1A, CPT1C, CPT2, CRAT, CREB3L1, CREBBP, CRIPT, CRLF1, CRPPA, CRTAP, CSF1R, CSGALNACT1, CSPP1, CSTB, CTBP1, CTC1, CTDP1, CTNNB1, CTNS, CTSA, CTSD, CTSF, CTSK, CUBN, CUL4B, CUL7, CWC27, CYB5R3, CYC1, CYCS, CYFIP2, CYP26B1, CYP27A1, CYP27B1, CYP2R1, CYP2U1, CYP7A1, CYP7B1, D2HGDH, DAG1, DARS1, DARS2, DBH, DBT, DCAF17, DCDC2, DCTN1, DCX, DDC, DDHD1, DDHD2, DDOST, DDR2, DDRGK1, DDX3X, DDX59, DEAF1, DEGS1, DEPDC5, DES, DGKZ, DGUOK, DHCR24, DHCR7, DHDDS, DHFR, DHODH, DHTKD1, DHX37, DIP2C, DLAT, DLD, DLL1, DLL3, DLL4, DLX3, DLX5, DLX6, DMD, DMP1, DMRT2, DMXL2, DNA2, DNAJC12, DNAJC19, DNAJC5, DNAJC6, DNM1L, DNM2, DNMT1, DNMT3A, DOCK6, DOCK7, DOLK, DONSON, DPAGT1, DPF2, DPM1, DPM2, DPM3, DPYS, DSE, DVL1, DVL3, DYM, DYNC1H1, DYNC1I1, DYNC2H1, DYNC2I1, DYNC2I2, DYNC2LI1, DYNLT2B, DYRK1A, DYRK1B, EARS2, EBP, ECHS1, EDNRB, EEF2, EFNA4, EFNB1, EGF, EHMT1, EIF2AK1, EIF2AK2, EIF2AK3, EIF2B1, EIF2B2, EIF2B3, EIF2B4, EIF2B5, ELAC2, ELOVL1, ELOVL4, ELOVL5, ENO3, ENPP1, ENTPD1, EOGT, EP300, EPG5, EPHA4, EPM2A, EPRS1, ERCC1, ERCC2, ERCC3, ERCC6, ERCC8, ERF, ERLIN1, ERLIN2, ESCO2, ETFA, ETFB, ETFDH, ETHE1, EVC, EVC2, EXOC6B, EXOSC2, EXOSC3, EXOSC8, EXOSC9, EXT1, EXT2, EXTL3, FA2H, FAH, FAM111A, FAM20C, FAR1, FARS2, FARSB, FASTKD2, FAT1, FAT2, FAT4, FBLN1, FBN1, FBN3, FBP1, FBXL4, FBXO7, FBXW4, FCSK, FDX2, FECH, FGF10, FGF12, FGF14, FGF23, FGF9, FGFR1, FGFR2, FGFR3, FGFRL1, FH, FIG4, FKBP10, FKRP, FKTN, FLAD1, FLNA, FLNB, FLVCR2, FMN1, FN1, FOLR1, FOXC1, FOXG1, FOXP3, FOXRED1, FRAS1, FREM1, FREM2, FRRS1L, FTCD, FTL, FTO, FUCA1, FUT8, FXYD2, FZD2, G6PC1, G6PC3, G6PD, GAA, GABBR2, GABRA1, GABRA2, GABRB1, GABRB2, GABRB3, GABRG2, GAD1, GALC, GALE, GALK1, GALM, GALNS, GALNT3, GALT, GAMT, GAN, GANAB, GARS1, GATA1, GATA4, GATA6, GATAD2B, GATM, GBA1, GBA2, GBE1, GCDH, GCGR, GCH1, GCK, GCLC, GDAP1, GDF5, GDF6, GFAP, GFER, GFM1, GFM2, GFPT1, GH1, GHR, GHRHR, GHSR, GJA1, GJB1, GJC2, GLA, GLB1, GLDC, GLI2, GLI3, GLIS3, GLRA1, GLRB, GLRX5, GLUD1, GLUL, GLYCTK, GM2A, GMNN, GMPPA, GMPPB, GNAL, GNAO1, GNAS, GNB1, GNE, GNMT, GNPAT, GNPTAB, GNPTG, GNS, GORAB, GOSR2, GOT2, GPAA1, GPC3, GPC6, GPHN, GPR101, GPR88, GPX4, GRHPR, GRIA3, GRID2, GRIN1, GRIN2B, GRIN2D, GRM1, GRM7, GRN, GSC, GSS, GTF2H5, GTPBP2, GTPBP3, GUSB, GYG1, GYG2, GYS1, GYS2, GZF1, HACE1, HADH, HADHA, HADHB, HARS1, HARS2, HCCS, HCFC1, HCN1, HDAC4, HDAC8, HEPACAM, HERC1, HES7, HESX1, HEXA, HEXB, HGD, HGSNAT, HIBCH, HIKESHI, HK1, HLCS, HMBS, HMGCL, HMGCS2, HNF1A, HNF1B, HNF4A, HNRNPU, HOGA1, HOXA13, HOXD13, HPCA, HPD, HPGD, HPRT1, HRAS, HSD17B10, HSD17B4, HSD3B7, HSPD1, HSPG2, HTRA1, HTRA2, HYAL1, HYCC1, IARS1, IARS2, IBA57, IDH2, IDH3B, IDS, IDUA, IER3IP1, IFIH1, IFITM5, IFT122, IFT140, IFT172, IFT27, IFT43, IFT52, IFT54, IFT56, IFT57, IFT74, IFT80, IFT81, IGF1, IGF1R, IGF2, IHH, IL11RA, IMPDH1, INPP5E, INPPL1, INS, INSR, INTU, INVS, IQSEC2, IREB2, ISCA1, ISCA2, ISCU, ITCH, ITM2B, ITPA, ITPR1, IVD, JAG1, JAGN1, JAM3, KANK1, KARS1, KAT6A, KAT6B, KATNB1, KATNIP, KCNA1, KCNA2, KCNC3, KCNJ10, KCNJ11, KCNJ2, KCNJ6, KCNMA1, KCNQ2, KCNT1, KCTD1, KCTD17, KCTD7, KDM1A, KDM5C, KDM6A, KIAA0586, KIAA0753, KIDINS220, KIF12, KIF1A, KIF1C, KIF22, KIF5A, KIF7, KL, KLF11, KLHL7, KMT2A, KMT2B, KMT2C, KMT2D, KMT2E, KSR2, L1CAM, L2HGDH, LAGE3, LAMA1, LAMA2, LAMB1, LAMP2, LARGE1, LARP7, LARS1, LARS2, LBR, LDHA, LEMD3, LEP, LEPR, LETM1, LFNG, LHX3, LIAS, LIFR, LIG4, LIPA, LIPT1, LIPT2, LMBR1, LMBRD1, LMNA, LMNB1, LMX1B, LONP1, LOXL3, LPIN1, LRP2, LRP4, LRP5, LRPPRC, LRRK1, LRRK2, LSR, LTBP2, LTBP3, LYRM4, LYRM7, LYST, LZTFL1, MAFB, MAG, MAGEL2, MAGT1, MAN1B1, MAN2B1, MANBA, MAOA, MAP2K1, MAP3K20, MAP3K7, MAPT, MARS2, MASP1, MAST1, MAT1A, MATN3, MATR3, MBTPS1, MBTPS2, MC3R, MC4R, MCCC1, MCCC2, MCEE, MCM5, MCOLN1, MCPH1, MDH2, MECP2, MECR, MED12, MED17, MED25, MEF2C, MEGF8, MEOX1, MESD, MESP2, MFF, MFN2, MFSD2A, MFSD8, MGAT2, MGME1, MGP, MICOS13, MICU1, MIPEP, MKKS, MKS1, MLC1, MLYCD, MMAA, MMAB, MMACHC, MMADHC, MMP13, MMP14, MMP2, MMP9, MMUT, MNX1, MOCOS, MOCS1, MOCS2, MOCS3, MOGS, MORC2, MPC1, MPDU1, MPI, MPLKIP, MPV17, MPZ, MRAP2, MRE11, MRPL12, MRPL3, MRPL40, MRPL44, MRPS14, MRPS16, MRPS2, MRPS22, MRPS23, MRPS34, MRPS7, MSMO1, MSTO1, MSX2, MTFMT, MTHFD1, MTHFR, MTHFS, MTO1, MTOR, MTPAP, MTR, MTRFR, MTRR, MTTP, MVK, MYCN, MYH3, MYO18B, MYO5B, MYORG, NAA10, NAA35, NACC1, NADK2, NAGA, NAGLU, NAGS, NARS2, NAXD, NAXE, NBAS, NDP, NDRG1, NDUFA1, NDUFA10, NDUFA11, NDUFA12, NDUFA13, NDUFA2, NDUFA6, NDUFA9, NDUFAF1, NDUFAF2, NDUFAF3, NDUFAF4, NDUFAF5, NDUFAF6, NDUFAF7, NDUFB10, NDUFB11, NDUFB3, NDUFB8, NDUFB9, NDUFS1, NDUFS2, NDUFS3, NDUFS4, NDUFS6, NDUFS7, NDUFS8, NDUFV1, NDUFV2, NECTIN1, NECTIN4, NEK1, NEK8, NEU1, NEUROD1, NEUROG3, NFE2L2, NFIA, NFS1, NFU1, NGLY1, NHLRC1, NIN, NIPA1, NIPBL, NKX2-1, NKX2-2, NKX3-2, NKX6-2, NLGN2, NNT, NOG, NOTCH1, NOTCH2, NOTCH3, NPC1, NPC2, NPHP1, NPHP3, NPHP4, NPPC, NPR2, NPR3, NPY, NR0B1, NR0B2, NR1H4, NR2F1, NR3C1, NRXN1, NSD1, NSD2, NSDHL, NSMCE2, NSUN3, NT5C2, NT5C3A, NTRK1, NTRK2, NUBPL, NUP62, NUS1, NXN, OAT, OBSL1, OCRL, OFD1, OGDH, OGT, OPA1, OPA3, OPLAH, OPTN, ORC1, ORC4, ORC6, OSGEP, OSTM1, OTC, OTX2, OXCT1, P3H1, P4HB, PACS1, PAFAH1B1, PAH, PAK3, PALM, PAM16, PANK2, PAPSS2, PARK7, PARS2, PAX1, PAX4, PC, PCBD1, PCCA, PCCB, PCDH12, PCDH19, PCGF2, PCK1, PCK2, PCNT, PCSK1, PCYT1A, PDE10A, PDE2A, PDE3A, PDE4D, PDE6D, PDGFB, PDGFRB, PDHA1, PDHB, PDHX, PDK3, PDP1, PDSS1, PDSS2, PDX1, PDYN, PET100, PEX1, PEX10, PEX11B, PEX12, PEX13, PEX14, PEX16, PEX19, PEX2, PEX26, PEX3, PEX5, PEX6, PEX7, PFKM, PFN1, PGAM2, PGAP1, PGAP2, PGAP3, PGK1, PGM1, PGM3, PHEX, PHF6, PHGDH, PHIP, PHKA1, PHKA2, PHKB, PHKG2, PHYH, PIGA, PIGB, PIGC, PIGG, PIGL, PIGM, PIGN, PIGO, PIGP, PIGQ, PIGT, PIGU, PIGV, PIGW, PIGY, PIK3C2A, PIK3R2, PINK1, PISD, PITRM1, PITX1, PKD1L1, PKDCC, PKHD1, PLA2G6, PLAA, PLD3, PLEKHG2, PLK4, PLOD2, PLP1, PLPBP, PLS3, PLXNA2, PMM2, PMP22, PMPCA, PMPCB, PNKD, PNKP, PNP, PNPLA6, PNPLA8, PNPO, PNPT1, POC1A, POFUT1, POGLUT1, POLG, POLG2, POLR1A, POLR1C, POLR3A, POLR3B, POMC, POMGNT1, POMGNT2, POMK, POMT1, POMT2, POP1, POR, PORCN, PPA2, PPARG, PPIB, PPM1F, PPM1K, PPOX, PPP1R15B, PPP2R1A, PPP3CA, PPT1, PRDX1, PREPL, PRF1, PRKAR1A, PRKCSH, PRKDC, PRKN, PRKRA, PRMT7, PRNP, PRODH, PROP1, PRPS1, PRRT2, PRUNE1, PSAP, PSAT1, PSEN1, PSEN2, PSPH, PTDSS1, PTEN, PTF1A, PTH1R, PTHLH, PTPN11, PTPN23, PTS, PURA, PUS1, PUS3, PYCR1, PYCR2, PYGL, PYGM, QARS1, QDPR, QRSL1, RAB11B, RAB23, RAB33B, RAB3GAP1, RAB3GAP2, RAD21, RAI1, RANBP2, RAPSN, RARS1, RARS2, RBBP8, RBCK1, RBM8A, RBPJ, RECQL4, REEP1, REEP2, REPS1, RERE, RFT1, RFX6, RHOBTB2, RIN2, RINT1, RIPPLY2, RMND1, RNASEH1, RNASEH2A, RNASEH2B, RNASEH2C, RNASET2, ROR2, RPGRIP1L, RPIA, RPN2, RPS6KA3, RPS6KC1, RRM2B, RSPO2, RSPRY1, RTN2, RTTN, RUNX2, RXYLT1, SACS, SALL1, SALL4, SAMD9L, SAMHD1, SAR1B, SARS2, SATB2, SC5D, SCARB2, SCARF2, SCLT1, SCN1A, SCN2A, SCN3A, SCN4A, SCN8A, SCO1, SCO2, SCP2, SCYL1, SDCCAG8, SDHA, SDHAF1, SDHB, SDHC, SDHD, SEC23A, SEC23B, SEC24D, SEC63, SEPSECS, SERAC1, SERPINA1, SERPINF1, SERPINH1, SETBP1, SETD2, SETD5, SETX, SF3B4, SFRP4, SFXN4, SGCE, SGMS2, SGSH, SH2B1, SH3PXD2B, SH3TC2, SHH, SHOC2, SHPK, SIL1, SIM1, SIRT1, SIX2, SIX3, SKI, SLC10A2, SLC10A7, SLC12A1, SLC12A2, SLC12A3, SLC12A5, SLC12A6, SLC13A3, SLC13A5, SLC16A1, SLC16A2, SLC17A5, SLC18A2, SLC19A1, SLC19A2, SLC19A3, SLC1A2, SLC1A3, SLC1A4, SLC20A2, SLC22A5, SLC25A1, SLC25A12, SLC25A13, SLC25A15, SLC25A19, SLC25A20, SLC25A21, SLC25A22, SLC25A24, SLC25A26, SLC25A3, SLC25A32, SLC25A38, SLC25A4, SLC25A42, SLC25A46, SLC26A2, SLC27A5, SLC29A3, SLC2A1, SLC2A2, SLC30A10, SLC33A1, SLC34A1, SLC34A3, SLC35A1, SLC35A2, SLC35A3, SLC35C1, SLC35D1, SLC37A4, SLC39A13, SLC39A14, SLC39A8, SLC3A1, SLC46A1, SLC51B, SLC52A1, SLC52A2, SLC52A3, SLC5A1, SLC6A1, SLC6A19, SLC6A3, SLC6A5, SLC6A8, SLC6A9, SLC7A13, SLC7A7, SLC7A9, SLC9A1, SLC9A6, SLC9A7, SLCO2A1, SLCO5A1, SMAD2, SMAD3, SMAD4, SMAD6, SMARCA2, SMARCA4, SMARCAL1, SMARCB1, SMARCE1, SMC1A, SMC3, SMOC1, SMPD1, SMS, SNAP29, SNCA, SNIP1, SNRPB, SNX10, SNX14, SOD1, SON, SOST, SOX10, SOX11, SOX2, SOX3, SOX6, SOX9, SP7, SPARC, SPART, SPAST, SPECC1L, SPG11, SPG21, SPG7, SPR, SPTAN1, SPTBN2, SQSTM1, SRCAP, SRD5A3, SSR3, SSR4, ST3GAL3, ST3GAL5, STAG2, STAMBP, STAT1, STAT2, STAT3, STN1, STRADA, STT3A, STT3B, STUB1, STX11, STXBP1, STXBP2, SUCLA2, SUCLG1, SUCLG2, SUCO, SUGCT, SULF1, SUMF1, SUOX, SURF1, SYNE1, SYNGAP1, SYNJ1, TAB2, TACO1, TAF1, TAF2, TAFAZZIN, TALDO1, TANGO2, TAPT1, TARDBP, TARS2, TAT, TBC1D24, TBC1D7, TBCD, TBCE, TBCK, TBK1, TBL1XR1, TBX1, TBX15, TBX19, TBX3, TBX5, TBX6, TBXAS1, TCF12, TCF4, TCIRG1, TCN1, TCN2, TCOF1, TCTN1, TCTN2, TCTN3, TECPR2, TENT5A, TFAM, TFG, TFR2, TGDS, TGFB1, TGFB2, TGFB3, TGFBR1, TGFBR2, TGIF1, TGM6, TH, THAP1, THAP11, THPO, TIMM50, TIMM8A, TIMMDC1, TJP2, TK2, TM4SF20, TMCO1, TMEM106B, TMEM107, TMEM126A, TMEM126B, TMEM138, TMEM165, TMEM216, TMEM231, TMEM237, TMEM240, TMEM38B, TMEM67, TMEM70, TMTC3, TNFRSF11A, TNFRSF11B, TNFSF11, TOE1, TONSL, TOP1MT, TOP3A, TOR1A, TP53RK, TP63, TPI1, TPK1, TPP1, TRAIP, TRAK1, TRAP1, TRAPPC11, TRAPPC12, TRAPPC2, TRAPPC3, TRAPPC6B, TRAPPC9, TREM2, TREX1, TRIM32, TRIM37, TRIP11, TRIP4, TRIT1, TRMT10A, TRMT10C, TRMT5, TRMU, TRNT1, TRPC3, TRPM6, TRPS1, TRPV4, TRRAP, TSC1, TSC2, TSEN54, TSFM, TTBK2, TTC19, TTC21B, TTC8, TTPA, TTR, TUBA1A, TUBA8, TUBB2A, TUBB2B, TUBB3, TUBB4A, TUBG1, TUBGCP4, TUBGCP6, TUFM, TUSC3, TWIST1, TWNK, TXN2, TYMP, TYROBP, UBA5, UBE2A, UBE3A, UBE3B, UBQLN2, UBR1, UCHL1, UCP2, UCP3, UFM1, UGT1A1, UMOD, UMPS, UNC13D, UPB1, UQCC2, UQCC3, UQCRB, UQCRC2, UQCRQ, UROD, UROS, USP53, USP7, UTP4, VAC14, VAMP1, VAPB, VARS2, VCAN, VCP, VDR, VIPAS39, VMA12, VMA21, VMA22, VPS11, VPS13A, VPS13B, VPS13D, VPS33A, VPS33B, VPS35, VPS37A, WARS2, WASHC5, WDPCP, WDR19, WDR35, WDR4, WDR45, WDR62, WDR73, WDR83OS, WFS1, WNT1, WNT10B, WNT3, WNT3A, WNT5A, WNT7A, WWOX, XDH, XK, XPNPEP3, XPR1, XRCC4, XYLT1, XYLT2, YARS1, YARS2, YME1L1, YWHAG, ZBTB18, ZC4H2, ZEB2, ZFP57, ZFR, ZFYVE26, ZIC1, ZIC2, ZIC4, ZMPSTE24, ZNF143, ZNF335, ZNF423, ZNF687, ZSWIM6
